Paper: PMC6196400
Gene lists read by software from the paper's tables and supplementary files (Rummagene). Names were converted to human gene symbols, whatever the organism studied; row order is not kept.

Column: MBT2-11-1106-s007.xlsx-Sheet1-Unnamed_1
Caption: into pET28a, by Genscript (Piscataway, NJ, USA). Candidate protein sequences are found in Table **S3**  Table S3. Candidate genes selected for protein expression to assess putative DepA activity  Click here for additional data file
Genes (6): C2, C5, C6, C4A, C3, C7
